Gene lists read by software from the paper's tables and supplementary files (Rummagene). Names were converted to human gene symbols, whatever the organism studied; row order is not kept.

Genes (404): ABCA7, GBE1, BIN1, LAMP2, SGCB, LPIN1, ETFB, KAT6B, CHRNG, POPDC2, GAA, SLC25A42, ASXL2, RYR1, LOXL4, DGUOK, DNAJB4, AARS2, ZC4H2, FHL3, TCAP, DNM2, PHKB, POMGNT1, CAVIN1, ADCY6, DAG1, ASXL1, PUS1, IGHMBP2, NDUFS1, AGRN, RYR3, GPR153, PYGM, PI4KA, TMEM43, TOR1A, POLG, POMK, PMP22, CPT2, HSPG2, COX15, DPM3, NVL, MEGF10, ACADM, SPTBN4, MYMK, HNRNPA1, PRX, TNNT3, CHRND, MYH7, DPM2, ASXL3, NKX6-2, COL13A1, COL1A1, RRM2B, ORAI1, TOR1AIP1, FOXRED1, SCN4A, KLHL24, RBCK1, SLC25A20, MTM1, KIF21A, ERGIC1, SLC25A4, PREPL, ACADVL, PAX7, TGFB3, P4HA1, NDUFA2, AGK, HADHB, NDUFA1, DYSF, SQSTM1, GLE1, PIGS, L1CAM, FLNA, PAXBP1, MYH2, KLHL40, PET100, AIFM1, MSTN, SMPD4, TRPV4, MACF1, MAGEL2, COX10, LRPPRC, ASPH, SLC52A2, TYMP, PAX3, PIGY, NDUFA10, SDHAF1, NDUFS3, TIA1, MYOM2, TPM2, UNC79, SLC35A3, B3GALT6, COL6A3, FBXL4, SDHA, SYT2, PHOX2A, SYNC, DPM1, DCST2, DNMT3B, PHKA1, GMPPB, NDUFS4, CHRNE, OPA1, SCYL2, MYPN, KBTBD13, NEB, CYC1, COL6A2, HNRNPA2B1, PGM1, COL6A1, TNNI2, POGLUT1, COLQ, CFL2, MYL1, NFU1, MYL11, ATP2A1, TPM3, VARS2, UNC50, HADHA, NDUFS8, MRPL3, NDUFS2, TRIM32, NMNAT2, CHKB, LMNA, MGME1, NDUFA9, TRIP4, NDUFAF2, PLA2G6, TNNC2, SLC16A2, KCNA1, COX14, SMCHD1, CAPN3, SPEG, ADSS1, SPTAN1, ACTN2, DOK7, GYS1, IARS1, VAMP1, ACTA1, SLC28A2, NALCN, FKBP10, AMPD1, CHD7, FKTN, LDB3, BICD2, SH3TC2, EGR2, MYLK, PCCB, SGO1, EBF3, SIL1, NEK9, BCS1L, TMEM126B, CHST14, PLOD1, ASCC1, HECW2, ACADS, SURF1, GGPS1, CASQ1, SELENON, LMOD1, MAP2K1, SLC19A3, B4GAT1, GYG1, COX6A2, GLDN, CACNA1E, HS2ST1, SYNE2, NDUFAF6, DST, BAG3, NDUFS7, STAC3, SCN1A, TARS2, ITGA7, MTFMT, MICU2, G6PC1, POMT2, GOLGA2, PGK1, PGAM2, SRPK3, CACNA1S, ETFA, PLOD2, CAV3, MYF6, CRPPA, LMOD3, VMA21, MYL2, ALG2, DMD, HSPB8, FLNB, CHRNB1, SCO2, MYBPC3, LDHA, COXFA4, ABHD5, NGLY1, RMND1, POLG2, ACAD9, MB, TTC19, SLC52A3, C1QBP, LARGE1, INPP5K, FHL1, HNRNPDL, CEP89, PIP5K1C, NDUFA12, DNA2, BAZ1B, SMPX, DES, KCNJ2, SOX10, SNAP25, MUSK, FXR1, MICU1, DPAGT1, SEMA3A, COL12A1, UBA1, B3GALNT2, FOXP3, MLIP, PFKM, MYH11, MPZ, SLC13A4, KLHL9, ITGA9, CNTN1, MTMR14, MYOD1, FLAD1, SLC6A9, KY, LAMB2, ASB5, KIF5C, ANO5, TWNK, CHRNA1, RAPSN, UQCRC2, POMT1, POMGNT2, STIM1, AGL, MYO18B, MYOT, DYNC1H1, ETFDH, ENO3, SGCD, CRYAB, POPDC1, PCCA, CNTNAP1, ECEL1, ERCC5, CHD8, FLNC, DOCK3, KLHL29, GAPDH, MYO9A, SLC25A46, TNXB, FKRP, LAMA2, CCDC78, SLC25A32, OBSCN, ACTG2, HACD1, MPV17, BLTP1, ERBB3, TACO1, PABPN1, TRAPPC11, LMX1B, NUP88, PPP3CA, MAGT1, SVIL, ZBTB42, TNNT1, TSFM, CLCN1, TK2, MYH8, SGCG, DHCR24, VCP, TRMU, HMGCS1, RXYLT1, MYH3, SLC18A3, GFPT1, NDUFAF1, ATP5F1A, SLC5A7, KLHL41, POPDC3, CHAT, COX6B1, TNPO3, FDX2, TBCK, FBN2, PLCB1, SLC25A1, ALG14, LGI4, ISCU, SUCLA2, PLEC, HRAS, SUCLG1, EMD, ADGRG6, UNC80, JAG2, SYNE1, UQCRQ, LIFR, LIMS2, PLXDC2, LRP4, PYROXD1, SLC22A5, MAP3K20, TTN, TANGO2, NDUFV1, CHKA, PDHA1, MSTO1, SGCA, DNAJB6, PNPLA2, GNE, FKBP14, PIEZO2, LRIF1, MYBPC1, UNC45B
Column: ACN3-11-1250-s001.xlsx-Supplementary_Table_2-Gene

Paper: PMC11093248
